Paper: PMC12623242
Source: Rummagene, which extracts columns of genes from supplementary tables. Genes are given as human symbols even where the study used another organism, and not in the table's order.

Column: 41551_2025_1419_MOESM1_ESM.pdf-20-Gene_Name
Genes (48): ALX1, BARX1, CAPG, CYP26A1, DKK1, DLX1, DLX2, DLX3, DLX5, DMP1, EDNRA, FOXF1, GAPDH, GATA3, GBX2, GLI1, GSC, HAND1, HAND2, HOXA1, HOXA2, HOXA3, HOXB2, HOXB4, IBSP, INHBA, LHX6, LHX8, MEPE, MMP13, NGFR, PAX3, PAX9, PDPN, PHEX, PITX1, POU3F3, POU5F1, PRRX1, RHOB, RUNX2, SOST, SOX10, SP7, SPP1, TFAP2A, TNFSF11, TWIST1

Column: 41551_2025_1419_MOESM10_ESM.xlsx-Sup_Fig_8b-COL1A1
Genes (7): DMP1, MMP13, PDPN, PHEX, SOST, SP7, SPP1
